Paper: PMC11386116
Source: Rummagene, which extracts columns of genes from supplementary tables. Genes are given as human symbols even where the study used another organism, and not in the table's order.

Column: 12935_2024_3491_MOESM1_ESM.docx-1-Gene_symbol
Genes (40): TMPRSS6 GGCX F9 F10 CD40LG F7 F8 F2 VWF L3MBTL4 F2RL2 PF4 GNA12 PLAT HNF4A PROS1 ENTPD1 ITGA2 GP1BA PLG PROC F2R F2RL3 F12 ITGB3 F13B WAS LMAN1 CD36 C4BPB F5 THBD TFPI MMRN1 GP9 F13A1 SERPINE1 GNAQ CD59 KNG1
